Paper: PMC10817158
Source: Rummagene, which extracts columns of genes from supplementary tables. Genes are given as human symbols even where the study used another organism, and not in the table's order.

Column: medi-103-e36513-s004.txt--Disulfidptosis
Genes (10): GYS1 LRPPRC NCKAP1 NDUFA11 NDUFS1 NUBPL OXSM RPN1 SLC3A2 SLC7A11
